Gene lists read by software from the paper's tables and supplementary files (Rummagene). Names were converted to human gene symbols, whatever the organism studied; row order is not kept.

Genes (245): MMP1, CCND1, MAPK1, LRRK2, PRKCD, SELP, TJP1, KRT5, MAP2K3, UGT1A8, SLC29A1, AQP3, EDNRA, CCL2, IGF1R, HDAC6, MMP8, UGT1A10, CA9, SYK, MAPK3, NFKB1, SLC11A2, RAF1, ALB, ABCB1, ADORA3, CASP6, PDGFRA, CAT, DHFR, ADAMTS4, PIK3CG, IL1A, HMOX1, PTPN22, MMP9, ESR2, POLB, WEE1, HDAC2, TNF, SLC22A2, ANPEP, RXRA, PTGS1, CHEK2, INSR, CYCS, PADI2, COL1A1, PPP5C, GCG, ITGA4, EIF2S1, MC1R, MAPK9, IL1B, HSPB1, KDR, ABL1, TXN, APP, ACTA2, JAK3, CXCL1, KCNA3, TYRP1, TLR2, CAMK4, SOD2, TRAF2, PTPN1, DDIT3, LPL, MPO, AKT1, RARA, FOLH1, LCK, PTGDR2, PDK1, SIRT1, CASP1, EPHA2, MMP14, TLR3, NRP1, AKR1C2, CYP2E1, ALPI, HPRT1, PCNA, NQO1, ABCC2, SERPINE1, CDK4, GRN, IMPDH2, RELA, UGT1A9, ACHE, ERAP1, AR, UGT1A7, CDKN1B, MET, GSK3B, HCAR2, NOS2, XDH, SQSTM1, NFKBIA, NOS3, ACP1, GHSR, HDAC3, MAVS, ACLY, ALOX5, ALDH2, PRKCA, XBP1, KDM3A, MMP2, TBXAS1, ADRA2A, ESR1, MAP3K14, HSP90AA1, F3, CASP7, UGT1A6, SNCA, FUCA1, PLG, MMP12, ELANE, MYD88, FIS1, PIK3R1, PRKCB, OCLN, ERAP2, ERN1, LYZ, MGMT, ABCG2, IKBKB, EIF2AK3, CSF1R, CSNK2A1, GSTA1, GPT, F2, CASP8, IRAK4, PPARG, AKR1B1, SLC37A4, FYN, PADI4, CYP19A1, NOTCH1, PRKD3, TYR, SOD3, AKR1C3, ABCC1, HSPA5, CD44, TYMS, PTGS2, GPX4, SELL, BAX, CASP3, ATF6, EIF4E, FPGS, CDH1, CDC7, CMA1, PRKACA, NFE2L2, GART, ACE2, IL2, PIK3CA, CASP2, PRSS1, FFAR2, VEGFA, MAP2K4, AKR1B10, UGT2B17, POLA1, SLC5A1, MAPK8, AMPD3, PECAM1, JUN, MAPK10, ATF4, ITGB2, BDNF, CD38, FASN, BCL2, HMGCR, GPX1, ERBB2, CASP9, CA1, SRC, LPO, DSG3, MMP13, DYRK1B, TP53, ACE, UGT1A1, NEU4, HDAC1, DYRK1A, IL6, BCL2L1, ENPEP, IRF3, CREB1, MAPK14, CA2, EGF, SELE, EGFR, CXCL8, PGR, MME, CHEK1, HSP90AB1, GSR, MGLL, TLR4, SOD1, NR1H4
Column: Table3.xlsx-Common_gene-245_common_elements_in_CAE_and_UC

Genes (30): NFKBIA, EGFR, EGF, ERBB2, NFKB1, CYCS, TLR4, ALB, MMP9, CCL2, TP53, SRC, CXCL8, BCL2, PTGS2, HSP90AA1, TNF, CCND1, CASP3, IL1B, CASP8, HSP90AB1, IL6, ESR1, JUN, PPARG, GSK3B, MAPK3, AKT1, SIRT1
Column: Table3.xlsx-Target_PPI-Unnamed_1

Genes (181): MET, WIPF1, ITPR3, IL10, MUC5B, CUL3, CX3CR1, SLCO2A1, DLC1, FADD, ZNF148, CCL28, NRP1, IL9, TLR2, IFIH1, F2R, TNF, DTNBP1, MUC17, RELA, BACH2, MASP2, TWIST1, ITGAV, SIGIRR, RIPK2, WASL, PTPN22, IL23R, SETDB1, FGFR3, F2RL1, ABCB1, MAP3K7, NRAS, PTPRJ, SLC22A5, NOD1, CFTR, RAD54B, CFHR1, NLRP6, PIK3CG, REG1A, CFH, LYPLA2, IL6, RETNLB, SELE, IL33, SKIC2, PIK3CA, AGER, MMP3, SIRT1, RUNX3, FCGR2A, ADAMTS12, IL10RA, CARD9, PRDM1, IL36G, TLR9, DKK1, BIRC2, MUC2, LRRC32, IL17A, MUC20, TNFSF15, IL36R, SELP, MUC12, PF4, STAT4, GNAI2, HAVCR2, NFKBIZ, VEGFA, CXCL10, PTPN12, HPS5, BTLA, ACAT2, IL18RAP, HPS1, CTNNB1, NLRX1, SLC39A8, TNFRSF1B, IL12A, IL1RN, BRAF, MUC13, SKIC3, HPS6, BIRC3, FHIP2B, TACR1, IRF2BP2, TET2, TRIM62, IL13, IL37, APC, ATG16L1, TTC7A, DEFB4A, SH3TC2, CORT, S100A12, CASP8, IL12B, NFKB1, TREX1, IL4, BUB1, ZAP70, CARD11, SIAE, INAVA, FCGR3B, TNFSF4, WDSUB1, IL18BP, MUC3B, TNFAIP3, PTCH1, VNN1, LRBA, PRKCQ, SYK, COPA, PIK3CD, ITGB8, IRF5, FBXW7, CFHR3, JAK1, FNDC4, STING1, DCLRE1B, NFIL3, RPL35, HLA-B, SHARPIN, LYN, TLR5, JUN, EED, PLA2G2A, IL18R1, MUC5AC, MUC1, EMC3, IL18, ARPC1B, IVNS1ABP, REG4, SEMA4A, TRAF3IP2, PLS1, KIF1A, RIPK1, IKBKB, NLRC4, IRGM, PTGER4, LCK, LYPD8, MUC3A, FOXO3, PDGFRL, CD1D, ABCB6, TRIM58, GPIHBP1, CCND1, SLC11A1, MCC
Column: Table3.xlsx-OMIM-TNFRSF14

Genes (42): MMP9, ELANE, CCR9, TNF, ATP4B, S1PR1, AHR, TNFSF15, STAT3, CXCR2, PTGER4, ITGB7, LANCL2, RPS6KB1, REN, ICAM1, ITGA4, HRH2, IL22, PTGS1, NFKB2, S1PR2, CCKBR, SMAD7, ATP4A, PDCD1, CCL11, JAK1, IL13, MC1R, MADCAM1, IL12A, LTA4H, CELA1, TNFRSF1A, ITGB1, PTK2B, CXCL10, NR3C2, CXCR1, RIPK1, GUCY2C
Column: Table3.xlsx-TTD-MTOR

Genes (13): GAA, ACHE, NFKB1, NEU1, HDC, MAPK1, PPARG, TLR2, NOTCH1, VEGFA, BCL2, BCHE, IRAK4
Column: Table1.xlsx-BATMAN-MAPK8

Genes (170): PPP5C, TP53, FFAR1, FBN2, AQP1, CANX, NFE2L2, PECAM1, LYZ, ACHE, ACTA2, GPT, PPP2R1A, MAVS, BAX, ATF6, TLR3, UGT2B4, IRF3, RXRA, EIF2AK3, TNF, RARA, ATF4, F10, HSPB1, NOS2, MAOB, UGT1A3, ALB, TXN, MGST1, AQP3, ERN1, UGT1A9, MFN1, GCLM, SLC37A4, CD44, NPPB, SLC11A2, CXCL8, FASN, OCLN, ACLY, DDIT3, CYP19A1, COL1A1, FGF1, PIK3CA, HLCS, AR, SLC22A2, CYGB, IL1A, MAPK3, IL6, TLR4, UGT1A10, SELL, GPX1, SOD1, LPL, BAMBI, TPT1, XBP1, APP, COL2A1, LHB, MC1R, GSK3B, RAD23A, HMOX1, IL1B, CYP2E1, CREB1, MT-CO1, SOD2, GSTA1, SOD3, CASP9, CCND1, BCL2, SLC2A4, GRN, GPX4, GABRA1, UGT2B7, ERO1A, JUN, UGT1A8, MAPK14, CAT, NFKBIB, MPO, MYD88, PLOD3, EIF2S1, UGT2B15, COMT, ALPI, CASP12, F2, FSHR, CS, UGT1A6, UGT1A7, AKT1, GLP1R, PIK3R1, XDH, MAPK8, SEC62, TRAF2, CYCS, ABCC2, FSHB, NQO1, PPARG, CDKN1B, BDNF, NR1H4, MAP2K4, STAR, CCL2, HSPA5, FIS1, RTN3, ESR2, ESR1, ITGB2, HMGCR, KRT5, NFKBIA, MAPK9, NOS3, CDH1, CASP3, EGF, PGR, MAOA, UGT1A1, RELA, TYRP1, FFAR2, GCLC, MFN2, PCNA, TJP1, CXCL1, LPO, UGT2B17, MT-CO2, SQSTM1, GCG, TYR, PTPN1, P4HB, LCAT, GSR, CASP8, DSG3, OPA1, FBN1, HAS1, SRD5A2, MAPK1, SNCA, PTGS2, GABRB1
Column: Table1.xlsx-PUBCHEM-ABCC1

Genes (231): AMY2A, PADI1, CSNK1G1, PRKCH, CAPN2, GRK7, MMP9, NEU2, FYN, TMPRSS15, HPRT1, PDE5A, COMT, ECE1, PDE9A, NRP1, MAK, BCHE, F2, VARS1, PLG, IKBKB, KCNA3, TAOK2, KDR, ERAP1, MME, NAALAD2, AGTR1, CDK4, CA9, MAPK8, CMA1, FPGS, PIK3CG, ITGA4, CHEK1, APP, AKR1B10, SLC37A4, PRSS1, FUCA1, HDAC6, SLC5A2, ABL1, GBA2, WEE1, NEU3, MMP8, CDK13, EPHA2, PTPN22, RPS6KA3, KDM3A, AMPD3, PIP4K2C, SIRT1, EGFR, CDC7, CA7, SYK, AKR1C2, AKR1C3, CD22, F3, PYGL, SLC29A1, ALDH2, TTR, POLB, ACE, RAF1, YARS1, ADRA2A, GBA1, MGLL, ADK, CA5A, PTGS2, MAG, KISS1R, KDM5B, FOLH1, ADRA2C, ABCG2, AKR1C4, CA1, CASP2, ACP1, PRKCE, GALK1, CAMK4, VRK2, CA2, PRKCB, PTGS1, CA3, NPC1L1, ADRB2, DHODH, PRKCZ, CASP6, BCL2, PHKG2, DNM1, DSTYK, ADORA3, GART, CSNK2A1, ACLY, BACE1, CD38, PTGDR2, RPS6KA1, SERPINE1, EIF4E, DNM2, GLO1, LARS1, GRIK2, CNOT7, IL2, PDE4D, F7, NMUR2, HDAC2, ADRB1, MMP1, CASP1, SELL, DUSP3, CDKL5, TBXAS1, PADI3, PRKCG, PPP2CA, MAPK1, MGMT, GHSR, ERAP2, XDH, PRKCD, MMP13, SLC5A1, C3AR1, KDM4C, MMP16, CASP7, CA12, MAPK10, MAP3K14, CA14, ELANE, ACHE, GABBR1, POLA1, LCK, ADORA1, LRRK2, DYRK1A, TNF, SRC, PDK1, PRKCA, NADK, MMP12, DYRK1B, HMGCR, PADI4, NOX4, CHEK2, MMP14, MET, GRIK3, NQO2, TYR, INSR, ERBB2, MAP2K3, PIK3CA, AKR1B1, F10, HSP90AA1, HIPK4, ALOX5, PADI2, CILK1, PRKD3, CSF1R, HDAC3, BCL2L1, PDE1B, CASP8, NEU4, CA5B, IMPDH2, DHFR, HCAR2, ENPEP, CA6, ANPEP, PYGM, HDAC1, PTPN1, JAK3, SELP, HSP90AB1, ADAMTS4, MAOB, SELE, SQLE, CA4, CLK1, PDGFRA, SLC6A2, MMP2, CASP3, EGLN1, ABCB1, PIP5K1C, PIM1, TYMS, PRKACA, EDNRA, CA13, IGF1R, ACE2, KDM4D, SIGMAR1, ESR1, SCN10A
Column: Table1.xlsx-SwissTargetPrediction-AKR1B1

Paper: PMC12516197
